Paper: PMC10199266
Gene lists read by software from the paper's tables and supplementary files (Rummagene). Names were converted to human gene symbols, whatever the organism studied; row order is not kept.

Column: mmc2.xlsx-NOTCH1_DEGs-differentially_expreesed_genes_DEGs_between_NOTCH1-CTL_and_NOTCH1-INB
Caption: Differentially expressed genes, super-enhancers, gene expression matrices, and sample metadata are added in the **Data S1**  Data S1. Processed data and sample metadata, related to Figures 1–6, and the Data and code availability section of STAR Methods
Genes (221): CCDC69, CD96, DNAJC28, LIG4, KRT1, ADGRG1, EVI2B, CCR2, SRGAP1, CTSE, C1QL1, TOX, UBE2F, RORB, ADAMTS10, CFAP69, CELF5, ARID5B, S1PR1, PTPRC, RAG2, TRIB2, SIX3, CMPK2, DAAM2, FCMR, ATF3, KLHL22, ID3, DDAH2, ABCA6, SDK2, VANGL2, RUNX1, TAS2R3, AFF2, PRKAB1, FOSB, IL23A, PXDN, PELI2, KLHL24, LGALS1, SLC18A2, CASP8, CCR4, CCNG2, NTRK1, NFE2, ITGA6, FAM110C, BMF, SLC2A6, GPR18, CBFA2T3, SCX, CCR5, RUNX2, HAPLN3, PI16, DAB1, PTGDR2, CNIH2, RASD1, TMEM26, PXDNL, GFI1B, CXCR3, EPHA5, MFGE8, RASSF2, OTOF, RNF215, FUCA1, STAT5A, NECTIN3, RGS9, CYTH4, RAG1, SHISA2, LIPM, PPP1R16B, SELL, ALDH1A2, HHIP, TENM1, GDPD5, RASGRP1, DUSP16, PTP4A3, PRKCG, ARRDC3, CTHRC1, ABCA7, SLAMF6, TTYH3, CDK19, IGFBP6, DCHS1, ZNF66, GNMT, EVI2A, NT5E, SPTBN2, ABTB2, CACFD1, RRM2, APLN, SLC7A3, ZSWIM4, SLC43A2, JUND, OLFM2, CEBPE, FOXD1, HEPACAM, FAM89B, AHNAK, HCST, YPEL5, CDKN2D, KCNK17, GATA3, CDKN1B, DUSP1, ADORA2A, CABLES2, NATD1, CDH24, NMT2, SH2D3C, FOXB1, GPR174, SLC35G5, CCL22, SIGLEC6, TAS2R30, RHOH, TP53INP2, PLEKHG2, NEGR1, VPREB1, ANXA2R, MTURN, PNRC1, PRG4, RSAD2, FZD2, PBXIP1, RCOR2, FOXO6, SMPD1, SCML1, YPEL3, CD84, CHI3L2, DENND2D, SLC25A2, SIPA1L2, ZNF521, CD83, SCG2, CASTOR2, SATB1, TBC1D4, ATP6V0A4, TFAP2C, ZFPM1, USP20, HACD1, DHH, CD52, IQCN, GLIPR2, PTPRN2, TMEM86A, DHRS3, ZNF792, HPGDS, CDKN2C, CD14, SLFN5, SLC46A3, ABHD4, RHEX, LRRC70, PTPN20, EPHB6, SH2D1A, NEURL1B, TMSB15A, GPR153, GPR183, S1PR3, CDH18, CXXC5, HEMGN, DNTT, TP53INP1, BACH2, SCD5, MYO18B, ZNF296, RNF125, SYNE2, FCGBP, PROX1, BICDL1, ABHD17B, ZNF460, PTTG2, ARPP21, FAM171A2, P2RY10, DRAXIN, BTG2, CASTOR1, STAM, CLIP3, LAX1, RAP1GAP

Column: mmc2.xlsx-NOTCH1_DEGs-Unnamed_1
Genes (562): MORN2, NOM1, IFI30, NIFK, DIMT1, CD1A, AKAP1, PPRC1, HEATR1, LONRF2, PTGIS, TREML2, ADK, SCNN1A, SLC39A14, ABHD14A-ACY1, HMGA1, WARS1, ENO1, PMPCA, COA7, TRUB2, MECR, CD1C, GNPDA1, S100P, PUM3, NR1D1, SMYD5, USH1C, DDX21, EMG1, HEMK1, DDX31, PHB1, RGPD2, SLC33A2, NR2C2AP, SFXN4, PRR5, PRSS21, FKBP11, DHX37, EIF2B3, RRS1, PRR5-ARHGAP8, PUS7, PLBD2, KCTD16, NPM3, RND3, ASNS, TFRC, GGCT, CEP83, SERHL2, SUSD4, RGS6, ATP5MC1, OAS2, MAN1A1, FXN, DNPEP, ITGAE, METTL5, WDR43, SNRPA1, CELSR3, P2RX5, SCO2, EARS2, RABEPK, DDX10, NAA15, PTPN3, PLAC8, SCARB1, YBX3, LONP1, SQLE, POLR3D, PRKCH, DESI1, COXFA4L2, NOLC1, CHCHD10, SOX12, ANKLE1, WDR46, DNPH1, MRTO4, GSC, WNK2, CRACDL, SOCS2, TNFSF10, UTP25, LAP3, POLR1C, GALNT4, GRWD1, RHBDF2, CDKN1A, FARSB, PCGF5, ALKBH2, ITGA1, HSP90AB1, NT5DC3, UTP14A, PLEKHG1, EPHX2, GNPNAT1, RUNX3, MAP3K8, CYBB, MIEF1, PYCR1, IGF1R, BMS1, IDH3A, YDJC, PKM, UCHL3, NOC2L, BRIX1, PGAM5, RCBTB2, RAB3A, PTGER3, SLC25A22, TMA16, GTPBP4, NME1-NME2, WDR89, DOCK5, PPAN, MACROD1, TMEM186, CARM1, CTU2, NTHL1, POLR3E, MICOS10-NBL1, TRHDE, TTLL12, HOMER1, PNO1, GNL2, SRPRB, FRMPD2, ABLIM2, TIMM44, NUDT8, RGPD1, LYAR, NR6A1, PIGW, GIMAP8, LRPPRC, SH3TC1, QDPR, CYCS, TNFRSF8, TIMM50, FYCO1, IARS1, HSPBP1, TFEC, PDP2, HSPA4L, PDHA1, NDUFAF2, CHAC2, IL4, MT2A, TRMT1, ABCA1, XPOT, TBL3, EIF3B, EIF4EBP1, P2RY11, S100A5, SHQ1, SETBP1, PCBP3, ANTXR2, GYPC, ADISSP, PUS1, FLT4, KCNJ11, PRMT3, HSPD1, ADM, TMEM229B, COL6A3, CFTR, MTHFD2, MYBBP1A, GLDC, FASTKD4, FAM162A, HSPE1, MICOS13, ALG3, VCAN, COPRS, LZTFL1, WDR3, URB2, AP1S3, SCFD2, PRDX4, YARS1, PELO, MICAL2, NDUFA8, VARS1, MMAB, CMSS1, TLCD1, DHX33, LARS1, LTA4H, PPARGC1B, PRICKLE4, GPC3, OAZ3, ZNF276, TOMM5, AEN, GIMAP4, NOB1, ABCC8, DEFA6, TPD52, MTFP1, MRM1, LYRM4, ADAT2, PNP, NDST3, CD40LG, MTHFD1L, LDHA, EEF1E1, DTX1, NEIL2, TCOF1, PSMA5, DCUN1D5, H2AJ, IL7R, MATN4, CCDC85B, EXOSC5, ZNF593, DNAJC12, POLR3G, GPATCH4, SHMT2, C1QBP, ENPEP, TARBP1, F2RL2, TRAP1, NLE1, PUDP, CD1E, PSMG1, FAM216A, HES4, MDN1, EEF1AKMT3, BYSL, PFAS, ZNRF3, CHAC1, ZPR1, PTP4A2, NKD2, CST7, CLUH, RPRD1A, PIWIL3, EXD3, ESF1, LY6E, RGPD3, RSL1D1, MTAP, PDIA5, PPA1, TSR1, TIMCC, RSL24D1, CFH, PTPRU, EIF2S2, PSAT1, RRP12, CD244, SELENON, BCAT1, ASS1, BOP1, ARL2, ATAD3A, LMO2, MIX23, PKP1, LPAR6, IPO4, ITPA, NRARP, PTCRA, NOP2, METTL1, UTP15, CEND1, NLN, HMBS, CAD, SLC35F3, DAB2IP, APCDD1, SLC6A9, NDUFAF8, REXO2, GRPEL1, CD300A, BCS1L, SLC38A5, CD1B, CHSY1, PTRH2, RUVBL2, FDX2, RAPH1, PGPEP1L, SSBP1, NOP14, HPDL, SNX5, BZW2, PWP2, ALDH3B2, ADSL, NOC3L, PMEPA1, AHCY, RCL1, SLC6A20, PAK1IP1, TTC27, MLKL, IMPDH2, MIF, GPR17, PPFIBP1, RDH10, GPR157, TIMM13, GNL3, TRMT61A, ACACA, CHCHD4, SLC25A37, PALD1, POC1B-GALNT4, POLR1A, UTP4, OSM, PEX5L, SCN7A, EIF3C, FGR, BCCIP, UTP20, PGLYRP4, DPH2, NOP16, HK2, RXRA, XPO5, OR10T2, RRP9, MAK16, GIMAP5, PRMT5, QTRT2, NUDCD1, CC2D2A, SLC7A11, SLC19A1, WDR36, FABP5, DHCR7, TMEM217, FGD5, SYCP3, PPAN-P2RY11, BHLHE23, ABCE1, MYC, GPR155, CBS, BHLHE40, NARS2, MCIDAS, RHOU, EIF4A1, SSB, COQ3, GPI, GART, LAS1L, POLR2F, GBE1, ECSIT, CYP51A1, RHOV, SLC29A1, CD55, AMER1, YRDC, POLR3H, MYO7B, TEX19, PINX1, NCR3, PRELID1, SYNM, RANBP1, IRF8, ANKRD13B, SEH1L, WASF1, WDR4, DUSP6, NME2, ZSCAN4, RPUSD4, ASB13, SCGB3A1, CFD, NOL6, PNPT1, PFKM, DKC1, MARS2, FRMD4A, FKBP4, NOTCH3, ALDH1B1, DIP2C, ECE2, RRP15, GBP4, ACAT1, WDR75, ZNF485, TRMT2A, ATIC, SRM, GGA2, POLR1G, TAF4B, ICOS, SERBP1, TRIB3, TRMT10C, DUSP2, IPO5, VEGFA, CISD3, IMP4, UCHL5, POLR1B, ANKRD1, PDSS1, BCAT2, SOWAHA, RARS1, PPP1R14B, KNOP1, CREB3L1, EBNA1BP2, TKT, GTPBP3, PES1, NME1, ISOC2, TRIB1, WDR18, LTV1, ATAD3B, IKBIP, IMPDH1, GBP5, TIMM9, URB1, NLGN4X, OXNAD1, NSUN2, CCDC86, CHRNA2, SORD, RIDA, E2F5, NAT10, GAR1, NAA25, LRRD1, LSS, IFRD2, CCDC138, DNAAF5, CR1, TIMM17A, DDX56, TOMM40, RPF2, PMAIP1, MYO1B, RGPD4, TBC1D16, ANXA4, THNSL1, CR2, NCR3LG1, AIMP2, DCAF4, CTSG, NDUFAF4, RUVBL1, ACY3, EGR1, ARHGAP8, PMM2, SETD7, TXK, WDR12, JDP2, CEBPB, ANAPC1, DUSP5, EEF2KMT, AIRIM, ANXA3, ABCF2, DNAJA3, DGKZ, RASAL1, ARSG, EVL, APOL3, PLEKHF1, IL15RA, KICS2

Column: mmc2.xlsx-RUNX1-DEGs-differentially_expreesed_genes_DEGs_between_RUNX1-CTL_and_RUNX1-KD
Genes (276): AEBP1, SCAMP3, ERGIC1, RAB11FIP1, KIAA0040, SERPINB1, PRKCH, DAB1, CLN5, ANXA2R, EPB41L4A, S100A11, ING4, FKBP7, TMEM208, TANK, CDKN2A, TMEM213, TC2N, VPREB1, SIGLEC6, NCEH1, CDKN2D, GMFG, PTBP2, NATD1, MYH15, CD52, PEX39, MPP1, DYNLRB1, PIK3R6, PYURF, ABHD4, RNF125, CA6, GLRX2, S100Z, PTPN12, SUN3, SELL, RAB37, RIPOR1, SS18, ERG, USP20, SGO2, ATP6V0A4, SEC31B, RAB19, DPEP1, UTRN, DHRS3, CREB3L3, SERHL2, RGCC, GKAP1, ITGB1BP2, SLC27A6, ARL4C, PIGY, IGFBP6, CCDC28A, CYFIP2, RASGRP1, ALDH1A2, CLN3, TMEM256, CREB3L2, ITGA4, SAMSN1, ANKRD33B, SLC50A1, NUDT19, FXYD6-FXYD2, CTSG, ZFP2, SH2D1A, PIK3IP1, GRK5, ATP6V0A1, PLIN2, NTN3, BCL3, RAPH1, RHBDD2, LAMTOR2, NLRP14, EVPL, ASB4, MRM3, CDK15, LIPN, TAS2R50, PRSS57, C3orf18, RCSD1, SDCBP2, STT3B, RDH10, FAM219A, KCNK1, BHLHE40, LTA, RSAD2, DNTT, RPP38, ALS2, TXLNB, FRG1, FBLN5, IRS2, TIGD2, ARID3A, SPON2, IL6R, PRTN3, RRAGA, IGLL1, RPL36A-HNRNPH2, CHST12, VAMP2, KCNN4, ORAI3, DISP3, AQP3, MT2A, TMEM205, CISH, SHLD1, PAFAH2, S1PR1, ADGRG1, ZNHIT2, SMIM3, ATP5PF, LIME1, UQCR10, SOCS1, TTC32, TCAF2, DENND3, FLT3LG, CFTR, MICALL2, GNG4, EFNA1, SEC61G, CTNND1, TIMM10B, RAP1GAP, SLC23A1, PRKAB1, FBXL16, BMAL2, TMEM229B, NDFIP2, CUTA, DOLPP1, SAT2, SLC35F3, RUNX3, IFIT1B, CEBPB, FXYD2, CHDH, PCCA, GNPTAB, SH3BP5, GNA15, NRN1, UGP2, LTB, RFLNB, MYO18B, FLT1, TNFRSF13B, TMEM217, THSD1, ATF3, CD4, PON1, DOLK, LIG4, SRPK2, OSM, AREL1, SLC37A3, NDUFAF5, PXK, ZSWIM8, GFI1, CBR3, GFPT2, SPATA45, INKA1, LRRC70, USH1C, FHIT, MEAK7, RNF44, LAGE3, ITPRIP, TCTA, ZC3HAV1L, GABARAPL1, GCHFR, COLEC11, DDIT3, GON7, SOAT2, TINAGL1, TM7SF3, NPC2, PGPEP1, PIWIL3, SCEL, ATP6V1G2, TSHR, ENPEP, SMIM24, CASP10, GIMAP2, PPP1R35, TFEC, NRROS, ABHD6, PRF1, ARPC4, FTL, RGL4, DYNLL2, ZDBF2, RENBP, AOAH, QTRT1, KCNA3, TMEM60, HSD17B10, SLC25A20, ALOX5, BIK, NDUFS4, NECTIN1, NBPF3, LEF1, PALM2AKAP2, CRLF2, GAB2, RAET1E, ICAM1, DEMA1, KRCC1, CPT1A, PLPP3, DHRS2, JUND, RASGRP2, GRAP2, ERVFRD-1, DHFR, PCNX4, MTO1, KCNJ11, SFRP2, B3GNT9, RNLS, PAPLN, YPEL5, UBALD2, IFI27L1, FAM174A, ZNF66, PKIG, KCNA2, TAF13

Column: mmc2.xlsx-RUNX1-DEGs-Unnamed_1
Genes (563): TMEM115, PELO, AMIGO2, CTDSPL2, INAFM1, AS3MT, CYP21A2, SQLE, CCNB2, FGR, H4C11, ZNF121, SLC31A1, TSPAN7, CROT, OCSTAMP, DCAF4, PLXNA3, DMBT1, RBBP4, SLC25A33, MPI, GPR65, GCAT, ERCC2, G3BP2, ETV5, EPHX2, B4GALT4, EEF2KMT, H3C11, TCEA1, PER2, NDUFAF1, PGM1, SPRED2, LIMA1, NDUFAF2, MB, SRP9, SNRPB, NOL7, NLRP1, CHFR, H2BC12, ASB6, SCD5, XPO7, WDR83OS, PPP1R16B, DGCR2, QNG1, PROSER3, ITGA6, GOSR1, ACY1, CMC4, IDH1, TXK, NFAT5, MYO19, CCDC86, KIFC3, KLHL2, GAS2L1, ERAS, HMGCS1, LYG1, DBF4, CHMP6, HGH1, SRD5A1, EPAS1, GPR3, PDE9A, COA6, ZBTB39, FBXO21, RCAN3, PGGHG, H1-5, UCP2, TAF4B, ZCCHC12, NINJ2, STK17A, H2AC8, BDH2, XPNPEP2, KIF3A, MBNL2, SPAG9, CENPF, SGPP1, RNF138, PPIF, GPR18, SAYSD1, GFRA3, ATF6, CHD1L, CSTF2T, IGFBP2, SPRTN, SIRPG, SARM1, KHK, TSPYL5, RBFA, ZFP91, SLC7A6, GLDC, ZNF683, DTX1, MAGT1, NPIPA2, PLB1, KIF21B, HDAC9, CD244, TRARG1, WASF1, MFAP3, PSAT1, C12orf57, SAPCD2, TAMALIN, NDUFAF3, DBH, MYBL2, CSNK1G1, SOWAHA, HVCN1, FOSB, H3-3A, HOXA7, GLUD2, SKAP1, TRIM67, ARSG, H2BC9, TMA16, RMND5A, RAB8B, GLIPR2, C8orf88, H4C5, ZFHX2, THAP12, MYC, PTER, BCL2L11, BRME1, APP, H3C4, C6orf52, COX4I1, IFIT1, MOB4, TNFRSF1B, ATP6V1H, DDTL, VARS1, STAT5A, N4BP1, PCK2, DGKE, IFFO2, MAN2B1, KYAT3, CD1A, DHCR24, ANTXR1, GPR68, F8A2, APBB1, CORO1B, SNX3, HDC, NOTCH3, NAGA, QDPR, TPI1, ETHE1, TRUB2, IER3, XPO5, POM121, EBPL, TNPO1, PYCR3, PIF1, POM121C, ZNF746, NR1D1, HSD11B2, RAB4B, HDDC3, RASAL1, PCED1B, B9D2, SNRPC, TSPAN13, BAG4, PTGES3, ISY1-RAB43, PNKP, GSTZ1, TLR5, PLEKHB2, SLC39A1, MCFD2, SF3B2, PJVK, FUZ, SFXN2, HES4, INSIG1, H2AC13, SOX7, ASB13, LPAR6, KDM4D, SCN7A, CFAP73, RNF11, USP9Y, E2F5, POU6F1, RTL8C, RPRD1B, PDIA3, SLA, FAM162A, DDI2, TTPAL, SHISA5, SPRY4, PTPRK, CDC25A, TRAF6, GPR157, GFPT1, SNRNP25, FCMR, PDIA5, MMD, PPA2, SDHAF3, VCAN, AEN, IL32, PURA, PLEKHA8, ESYT3, SLC25A10, CDR2, SMARCD1, LASP1, USE1, YWHAE, FUOM, THG1L, CNNM4, TMCO6, KIFBP, STX2, GLB1, HLA-C, CD79A, EIF4EBP2, PTP4A3, MAPK6, GNGT2, PHETA1, OCRL, METTL25, TERF2, PORCN, LCMT2, RTL8A, TKTL1, ZDHHC4, HSPA5, GLUD1, TM9SF2, UMAD1, SNX12, ZNF622, GPR75, H3C12, NOP10, PTS, SUSD4, NRAS, RUNX1, DYNLL1, ALDOC, MB21D2, NAB2, ZNF805, PALD1, KIF3B, CCDC71, LDLR, ARC, PSPC1, TIMP1, TMED9, RANBP9, SARDH, C1QL1, WDR54, RCBTB2, DDIT4, MYO7B, PUS7, H1-2, E2F1, EIF4A1, SMIM13, SLC33A2, RAB11B, PKM, CCDC142, KANK1, ACSL5, F8A3, KMT5A, SARAF, CPO, JOSD2, IGF1R, CHEK1, CRTAM, TK1, ORMDL2, CC2D1B, ARG2, TRHDE, FOS, H3C2, AMOTL2, CD44, CR2, GALT, CISD3, GSTA4, PPP4R3A, CD3G, SYCE1L, EGR1, CDC42SE1, TMEM141, GZMA, KPNA3, EME2, PRRG4, TRIM34, CDC42, BUB1, DIABLO, FLYWCH2, PDCD7, COX7A2L, PAAF1, S100A10, DCBLD2, CAMK2N1, IMP3, CCNB1, SPINK2, CCR9, MPND, LEPROTL1, DCP2, H1-4, F8A1, HDAC10, ABCB10, C20orf202, ELK4, CBS, EIF2S3, COL6A3, SLC35F5, H4C3, SRGAP2, GZMM, PIK3CB, ZNF593, ALYREF, NLRP3, SEPHS1, BTG2, VMA21, ISY1, CXCR4, NUCKS1, ATP8A2, USP44, PLAAT5, RPEL1, MTCP1, AAAS, POLD2, SACM1L, CDK19, VPS26A, PAFAH1B2, ATP6V0E2, CKS1B, TMSB15A, PMEPA1, SEH1L, H3C7, NOS3, AASDHPPT, MDGA1, KLHL15, EXOSC4, HERPUD1, BCKDK, UBE3C, MLLT6, ATP6V0E1, PTGES2, ZNF563, SLC10A7, PSMD5, CD300A, PROZ, RTN4R, RBPMS2, MRC2, ACSL4, C17orf58, CHUK, IL4, SIK1, PGK1, UBE2D4, GYS1, ANKRD46, NIP7, DYRK2, KLF2, PGM2L1, ZNF280C, PTRH1, FBXO28, SLC18B1, GPR17, UXT, CNOT6, ZNF79, ABTB2, PABPN1L, BUB3, DHCR7, SPATA22, TMEM132D, HAS3, ID3, SLC38A5, SLC6A6, ISOC1, MYL12A, CKLF, CST7, CTDSPL, IRF8, TTC7B, EIF4EBP3, H2BC5, ANTKMT, ALDH4A1, GINM1, SNRPG, RPP14, BNIP2, CORO1A, PRDX2, TUBB4B, RBM11, CLEC2D, SLC37A4, MMAB, UBE2V2, STARD7, NAT10, TMEM88, ANAPC13, PEX5L, TMBIM6, DUSP3, TOP2A, TLR6, TPST2, MAP2K6, TMEM38B, NARS2, ETV4, P2RX7, H1-3, FZD1, BTF3L4, HSD17B8, PPP1R18, CREG1, SLC4A7, MGAT4A, MCL1, FADS1, MOSPD1, MECP2, PLCH1, MANF, EHD3, TUSC3, CD164, GPR142, IL9R, SLC4A8, ABHD14A-ACY1, EIF2B4, ADORA2B, SLC6A19, WDR3, CRYL1, SLC7A5, TMEM26, NDST3, SNX18, GALNT6, NAGS, CEBPE, SDF2L1, H2AC17, MYO1B, GAMT, PYCR1, SLFN12, GLB1L2, SPTLC1, YBX3, CETN3, DEFB4B, APOA1, GLRX, GORAB, PLS1, BMP10, EGR2, MBP, PACSIN3, H2BC18, MSS51, JMJD4, GPKOW, POLR3G, MTPN, LZTFL1

Column: mmc2.xlsx-iBET_DEGs-differentially_expreesed_genes_DEGs_between_iBET-CTL_and_iBET-TRT
Genes (69): SH3TC1, DNAH1, SUSD4, MUSTN1, H3-3B, SPNS2, KLF2, GABRA3, RHOU, MCRIP1, ID2, TIAM1, TMEM175, LMO2, PIK3CD, KAT2B, TNFRSF6B, HEXIM1, BTG1, ABCA7, SPDEF, CDKN2D, NOTCH3, DHRS2, SAP25, TEX14, DNAI7, VPS9D1, BCL2L11, SH3BP5, RASAL1, IL10RA, BTG2, AXIN2, JMJD7, PNPLA2, TSPOAP1, PDE4C, ARRDC3, DISP3, ID3, DTX1, OR2L2, ADAMTS10, MDK, COLEC11, IER3, LPAR6, ADCK5, IRF7, IDUA, TNFRSF4, ID1, CD55, HELZ2, GADD45G, TAS2R19, TXNIP, NPC1L1, CCR9, DCXR, PLSCR2, EFR3B, ABLIM2, STPG3, GSDMB, HES1, CD7, JUND

Column: mmc2.xlsx-iBET_DEGs-Unnamed_1
Genes (490): NINJ2, IGFBP2, VAMP5, FRMD4A, MDH1B, PDE4A, FBLN5, PLP2, DSCAML1, ORAI2, RGPD1, KCNJ11, FXYD6-FXYD2, DNAJC12, ENDOG, MT2A, CTSG, TCERG1L, FGD5, CD40LG, SUGCT, ETV5, STAT5A, GON7, NANOS3, EPAS1, BSPRY, SCGB3A1, SNTA1, S1PR2, CATSPERB, OGN, PROZ, JCAD, LST1, LAX1, CD96, UMODL1, IGLL1, CD69, SMIM24, PFKFB3, PRDX4, LYPD8, RGS6, IL9R, PWWP2B, HK2, DPEP1, PALD1, HOMER3, CTSS, GBP1, RAB19, AGTRAP, IL17RD, H1-6, JUP, SIGLEC6, NKD2, ARRB1, PLAUR, P2RX5, ARHGAP9, DUSP6, LIN28B, DEFA6, TMIGD2, IRAK1, ST8SIA4, RASL10B, TMEM72, SCD, PIK3R6, CCR8, ENPEP, FXYD2, IL16, TRPV2, TFEC, SLA, AEBP1, GLT1D1, RHOC, PIWIL3, CPNE7, RNLS, COA7, TPI1, MYO7B, APOBEC3C, FSD1, PRSS21, IQSEC1, COPRS, ANXA3, MTFP1, MFNG, FCMR, ADARB2, PRG4, HCST, ALDH1B1, DNPH1, HIVEP2, XPNPEP2, KCNA3, SORBS3, FGFRL1, CERS4, FAM78A, SIRPG, RNF157, PTK2B, F12, IGFBP6, C1R, IMPDH1, CAPG, VPREB1, PPP1R14B, CD1C, EVI2B, APLN, SLC38A5, NME1, SLCO4A1, FGR, USP18, KLHL21, TRIM46, ITLN1, RGPD2, DENND2D, TMEM278, NDUFC1, NPAS1, BIK, SMAD6, JAM3, H2BC14, BATF, ASS1, CLIC1, DYNLT3, KCNH2, MPIG6B, POU6F1, CD28, TSHR, PTMS, SCEL, LIG4, TESMIN, ACY3, SPNS3, CD84, CHRNA6, TERT, RASSF2, ITGA4, NUGGC, PLOD3, GAL3ST3, SNX10, JAKMIP3, P2RY8, SPTBN2, HSD17B14, ZNF385C, POU2AF1, EEF2K, HKDC1, ATP8B3, AGBL5, FASN, CTSF, GLDN, HIC1, MTMR2, ALDOA, GNG4, ARHGEF6, EPHX4, MAFG, MIF, SLC25A43, PIK3AP1, LRFN4, APOBEC3H, SELL, SDK2, AK7, PAPSS2, SH2D1A, SHISA2, PYCR1, CDK6, CFTR, UROD, TNS4, STAMBPL1, TRIB3, ADAM19, TMEM102, ALDH1A2, TC2N, SNX8, VAMP8, SEC31B, ARL2, SPON2, RAB33A, NT5C3B, TRARG1, CST7, PTPA, PAFAH2, GPC3, H4C9, PCYT1B, BCL2L14, NUDT8, CD244, IL32, PVRIG, PHACTR3, ENTREP3, OTOF, RHBDF2, NT5DC2, UBE2J1, RAET1E, XBP1, PPFIA4, CDH4, BCL11A, PLAC8, SCUBE1, AFF3, MDFI, SOAT2, TNFRSF8, PTGIS, CD38, PLIN2, PON1, PPP1R16B, BHLHE40, CASP1, LRRC38, FA2H, AIF1, ADGRG1, ASB13, CD1B, ISOC2, HCAR1, PAICS, BATF3, GLDC, PRDX2, TPO, IRF8, SOX12, VEGFB, FHIT, PLAAT5, UNC93B1, TYRO3, PTPRU, CD79A, GAB2, ETV6, TMEM156, PRAME, RILPL2, PTPN22, ANKFN1, KCNK1, SCN7A, CTXN1, PTPN3, RAB31, EPSTI1, MIOX, RAP1GAP, CD79B, TNFRSF14, IL4, TFRC, STAG3, NEXN, CD1A, HDAC9, DAB2IP, TRPM2, SRGN, APBA2, PTCRA, GYG2, CYP51A1, PTPN6, PITPNM2, IRF5, SLC19A1, RGCC, MYADM, AK4, GPR68, GIPC1, VPS37D, PRKCD, SPA17, CXXC5, SAMD10, RAB26, ADAD2, PALM2AKAP2, SERHL2, ANKRD28, UACA, GPI, ACSL5, NR2F6, PARP14, LSP1, SH3BP2, RASIP1, CHCHD10, MYO1C, CD2, CCR4, LRRC28, NDST3, IQGAP2, GZMA, NDFIP2, RIMBP2, SVOPL, BCAT1, FAM171A1, PTPN7, P4HA1, LDHA, WDR54, ANO9, PDK1, EPOP, MLKL, UBASH3B, CD27, NKX3-2, GYPC, WT1, DDIT4, CD52, GDF10, SYNGR1, HORMAD2, ASIC1, SCN2A, CHAT, PLAAT4, DIPK1B, GNA15, ADAMTS1, UGT3A2, GRAMD2A, POLR3G, RAB44, TET1, C3AR1, AP5B1, TNNT1, EVPL, LIF, CD58, CD6, APP, SLC39A8, CTHRC1, JUNB, HOXB7, TBC1D4, OAS2, ATP6V0A4, AGPAT2, NCR3, SAPCD2, NCR2, CHRNA3, H2AC4, KLHL33, LDHD, F2RL2, HHIP, FAH, AMOTL2, NME4, MGAT4B, ADORA3, GPR3, CHI3L2, DNTT, FGD2, FBXO16, TMEM229B, TLX2, CA6, FAR2, IL2RB, RGS1, PGK1, GALNT6, PRSS57, OGDHL, PKN3, DDAH2, FAM162A, PLLP, MYO18A, PKP1, ERG, ARHGAP22, S100A11, LGALS9, NDUFB8, P2RX1, ABCA4, OAS3, CMPK2, TDRD9, CNR2, NID2, ZNF395, ZNF423, APOL3, PCDH12, LRRN3, TENM1, ICAM3, GPR157, CRACDL, PLBD2, RGL4, CD4, ETV2, ELOVL6, TNFSF12, CLEC12A, RGPD3, CD1E, CLEC12B, MAP3K21, GPX7, ALDOC, GTF3C6, CD63, AMPD3, FLT4, ERICH5, EHD2, SLC16A3, SMO, EPS8L1, BMP10, LPAR5, MUC4, CEP128, ANKLE1, CD80, CD300A, CARMIL2, ADORA2B, ENO1, RAB32, GADD45GIP1, PPFIA3, COMTD1, COL9A2, PRXL2A, GBP4, OSBP2, CPT1A, LOXL1, FBXL19, SPRED2, RIN3, CIART
